Paper: PMC6628291
Source: Rummagene, which extracts columns of genes from supplementary tables. Genes are given as human symbols even where the study used another organism, and not in the table's order.

Column: ijms-20-02908.nxml--Samples
Caption: single-end were obtained. The transcriptome statistics of the nine processed samples are shown in **Table 1**  Summary of the quality of transcriptomic sequencing data of P. sojaeCK1CK2CK3BST1BST2BST3BAT1BAT2BAT3
Genes (5): BAG6, PRRC2A, BST2, KRT3, BST1
